Paper: PMC8266210
Gene lists read by software from the paper's tables and supplementary files (Rummagene). Names were converted to human gene symbols, whatever the organism studied; row order is not kept.

Column: Table_1.docx-1-Unnamed_1
Caption: metastasis according to clinical parameters. The individual characteristics of each patient are presented in **Supplementary Table 1**  Click here for additional data file
Genes (6): CD163 MPO SLC2A1 HK2 CD68 CD8A
